Paper: PMC11800541
Source: Rummagene, which extracts columns of genes from supplementary tables. Genes are given as human symbols even where the study used another organism, and not in the table's order.

Column: 13148_2025_Article_1823.nxml-Table_1-Unnamed_0; 13148_2025_1823_MOESM8_ESM.docx-0-Unnamed_0
Genes (18): BCOR, EZH2, RUNX1, IDH2, KIT, TET2, TP53, ASXL1, NF1, CEBPA, JAK2, STAG2, IDH1, PTPN11, U2AF1, DNMT3A, NPM1, SRSF2

Column: 13148_2025_1823_MOESM7_ESM.docx-0-Characteristic
Genes (24): IDH2, CUX1, EZH2, TP53, CBL, DNMT3A, JAK2, PHF6, CEBPA, U2AF1, STAG2, NRAS, IDH1, DDX41, KRAS, NPM1, ASXL1, KIT, BCOR, PTPN11, NF1, SRSF2, TET2, RUNX1
